Paper: PMC5994106
Gene lists read by software from the paper's tables and supplementary files (Rummagene). Names were converted to human gene symbols, whatever the organism studied; row order is not kept.

Column: 13148_2018_510_MOESM2_ESM.xls-Supplementary_Table_1-Unnamed_7
Caption: of the top 50 ranked probes as differently methylated is reported in Additional file **2**  Table S1. Top 50 ranked hypomethylated or hypermethylated probes in babies born after ICSI. (XLS 41 kb)
Genes (21): NKX2-6, LDHAL6A, PLEC, SEMA6C, SNTG2, TIGD1, HINT1, PCDHB2, SLC34A3, FUZ, TBR1, RIN3, YAP1, RNF185, MYRF, RHBDL2, NPFFR2, WDR72, GFOD2, ZSWIM9, ZP3
